Paper: PMC9122535
Source: Rummagene, which extracts columns of genes from supplementary tables. Genes are given as human symbols even where the study used another organism, and not in the table's order.

Column: gkac030.nxml--DNAm_group_TF_activity
Caption: At a 5% FDR, MethReg identified 1, 20 and 10**3**  Top 10 most significant triplets identified by supervised MethReg analysis of ROSMAP AD datasetTarget geneLAPTM5SATB2PIEZO1PDHXSEC24BARPC1BCARMIL2ORC4ZNF484AC007405.4
Genes (9): CEBPD ESR1 GABPA NFE2L2 NR3C1 SPI1 SRF TCF12 TF

Column: gkac030.nxml--TF_target_associations
Genes (10): BAHCC1 EHF HENMT1 KLF12 MUC6 PAX6 PIGR SMOC2 SPIN3 ZNF518B

Column: gkac030.nxml--TF_target
Genes (9): ARPC1B CARMIL2 LAPTM5 ORC4 PDHX PIEZO1 SATB2 SEC24B ZNF484
